Paper: PMC7827815
Gene lists read by software from the paper's tables and supplementary files (Rummagene). Names were converted to human gene symbols, whatever the organism studied; row order is not kept.

Column: pharmaceutics-13-00079.nxml--Formula
Caption: polymer concentration. The experimental design matrix of the central composite design is summarized in **Table 1**  Experimental design matrix of the central composite design with experimental resultsX1F1F2F3F4F5F6F7F8F9F10F11F12F13
Genes (10): F2, F5, F12, F10, F3, F8, F11, ATP5PF, F9, F7
